Paper: PMC4196659
Source: Rummagene, which extracts columns of genes from supplementary tables. Genes are given as human symbols even where the study used another organism, and not in the table's order.

Column: jcmm0018-1840.nxml--Unnamed_0
Caption: < 0.0001 and between DMT1 and TFR1 (r = 0.660, P < 0.0001; Table **2**)  Associations among analysed molecules—mRNA levelDMT1ALDControlsAllFPN1DCYTBHEPHTFR1
Genes (5): ABCD1 CYBRD1 HEPH SLC40A1 TFRC
